Source: Rummagene, which extracts columns of genes from supplementary tables. Genes are given as human symbols even where the study used another organism, and not in the table's order.

Genes (11): BLK, CEL, GCK, HNF1A, HNF1B, HNF4A, INS, KLF11, NEUROD1, PAX4, PDX1
Column: v1.xml-Table_3-Gene

Paper: PMC3420142
